Gene lists read by software from the paper's tables and supplementary files (Rummagene). Names were converted to human gene symbols, whatever the organism studied; row order is not kept.

Genes (15): ASPN, BMP2K, COL1A1, CX3CR1, GDF5, IL6, KANSL1, MMP24, PAPPA2, PDRG1, RETSAT, TBX4, TENM3, TGFB1, UQCC1
Column: MGG3-13-e70135.nxml-TABLE_1-Gene

Paper: PMC12455682
